Source: Rummagene, which extracts columns of genes from supplementary tables. Genes are given as human symbols even where the study used another organism, and not in the table's order.

Genes (12): C4A H1-0 C9 C5 C2 HMX1 C7 SCN2A RLN2 C3 C12orf57 C6
Column: ijms-22-09551.nxml--1
Caption: and Figures S1 and S2. The detailed values of chemical shifts are presented in **Table 1**  Chemical shift values from the 1H NMR and 13C NMR spectra for C:DA (1:1)atomH1H2H3H4H5H6C1C2C3C4C5C6C7C8C9C10

Genes (12): H1-0 C5 C7 C4A HBD C3 C6 C12orf57 C9 RLN2 HMX1 C2
Column: ijms-22-09551.nxml--Unnamed_2

Genes (10): RLN2 C3 C2 C7 HMX1 C5 C9 C6 C12orf57 C4A
Column: ijms-22-09551.nxml--Unnamed_4; ijms-22-09551.nxml--Unnamed_6

Paper: PMC8431123
